Paper: PMC8261504 (part 130 of 183)
Source: Rummagene, which extracts columns of genes from supplementary tables. Genes are given as human symbols even where the study used another organism, and not in the table's order.

Column: ADVS-8-2101458-s006.xlsx-S_Table_8_1_TCGA-Unnamed_145
Caption: Supporting Table 8.1  Click here for additional data file
Genes (795): AASS, ABCA12, ABCD3, ABCG8, ABHD10, ABTB2, ACAD9, ACAT2, ACSL3, ACTG2, ACVR1C, ADAM8, ADAMTS5, ADH5, ADK, ADO, ADRA2C, AGFG1, AGO2, AGPAT4, AHCYL1, AHNAK2, AHRR, ALCAM, ALDH1A3, ALDH6A1, ALDOB, AMOTL2, ANAPC1, ANGPT2, ANKDD1A, ANKRD12, ANKRD55, ANPEP, APOA1, APOD, ARB2A, ARF3, ARGLU1, ARID2, ARL4C, ARL6IP1, ARMC6, ATAD2B, ATF5, ATG4D, ATP6AP2, ATP8B1, ATRNL1, ATXN1, ATXN2L, AVP, AVPR1B, B3GNT2, BAALC, BAK1, BCL3, BCS1L, BDKRB2, BEST1, BLNK, BNIP3L, BOD1, BTAF1, BTG2, BTN2A2, C1S, C2CD2L, C2CD4B, C3orf52, CACNA1B, CACNA1C, CACNA1H, CADM4, CALD1, CALM3, CAMK2D, CAMK4, CAMKK1, CAMKK2, CAPN2, CAPS, CASP3, CASP4, CASP7, CASP8AP2, CASP9, CAV3, CAVIN1, CBX3, CCDC85C, CCL7, CCNC, CCND1, CCNE2, CCR10, CCR7, CCT2, CCT3, CD22, CD53, CD58, CD79B, CD86, CD96, CDCA7, CDH22, CDK17, CDK3, CDK9, CDKN2A, CDKN2AIP, CDV3, CEMIP, CENPF, CENPK, CETP, CFAP46, CHMP2B, CHST1, CHSY1, CIAO2B, CKLF, CLDN6, CLNS1A, CNN1, CNTN1, COL14A1, COL16A1, COL1A1, COL25A1, COL4A1, COL5A2, COL6A1, COL8A1, COMMD4, COPS7B, COQ2, COTL1, COX16, COX6A1, CPEB4, CREB3L1, CREBBP, CRHR2, CRIM1, CRIP2, CRK, CRKL, CRMP1, CSAG2, CSE1L, CSNK2A1, CTDP1, CTDSPL, CTH, CTIF, CTNNA3, CTNNBIP1, CTPS1, CTSO, CUL4A, CX3CL1, CXCL13, CXCL14, CXCR1, CYBA, CYC1, CYP1A1, CYP4F22, CYTIP, DCAF12, DCAF5, DCTN5, DDIT4L, DDR2, DDX39B, DDX60, DENND1A, DENND6A, DENND6B, DEPDC7, DHDDS, DHFR, DIAPH3, DLGAP1, DMBT1, DMGDH, DMRT2, DMXL1, DNAAF9, DNAJC27, DNAJC3, DOCK4, DOCK8, DPEP3, DPH5, DSE, DUSP10, DUSP2, E2F5, EBP, ECI2, EDA, EFEMP1, EIF2S2, EIF3B, EIF3I, EIF4A2, EIF4EBP1, EIF4G2, ELAVL1, ELF3, ELN, ELOVL1, ENO2, EPAS1, EPHB2, ERBB2, ERG, ESR1, ESRRA, EVI2A, EXT2, F12, FA2H, FAM120AOS, FAM163B, FAM177A1, FAM25C, FAM89A, FANCA, FANCG, FARS2, FASLG, FBXL8, FBXO2, FBXO21, FBXO4, FBXO6, FGF18, FGF9, FGFRL1, FIBIN, FILIP1L, FKBP4, FKBP5, FLG2, FLI1, FMO4, FN1, FOSL1, FOXK2, FSAF1, FSTL1, FUBP3, FZD1, G6PC1, GADD45B, GALNT17, GALNT18, GAMT, GAR1, GATA2, GATM, GBE1, GBP2, GCH1, GCOM1, GCSH, GDF10, GDF15, GDF5, GJC1, GJE1, GLA, GLG1, GLIPR1, GLRX2, GLYATL1, GM2A, GMDS, GMFG, GNAQ, GNAS, GNG10, GOSR2, GOT1, GPRIN1, GPX3, GRAMD2B, GREM1, GSK3B, GSTO1, GTF2B, GTF3C2, H2AC25, H2BC12L, H2BC5, H3C13, HACL1, HADHA, HAS3, HDAC4, HDAC9, HERPUD1, HES1, HES7, HIC2, HJURP, HLA-DMB, HLA-DPB1, HLA-DQB1, HLX, HMBOX1, HMGB2, HNF1B, HOXB3, HOXD9, HR, HRG, HRH1, HSP90B1, HTR1F, HTR7, HTT, HYLS1, ICAM3, IDH1, IDH2, IDH3A, IFI16, IFI30, IFITM1, IFT81, IKBKB, IL1R1, IL1R2, IL1RN, IL20RA, IL27RA, ILK, IMPDH2, INS, IQCK, IRAK2, IRF1, IRF8, ISG20, ITGA6, ITGB4, ITIH2, ITM2A, ITPR3, JAK1, JAK2, JMJD6, JPT1, KATNB1, KBTBD7, KCMF1, KCNC3, KCNIP1, KCNJ3, KCNS3, KDELR3, KDM4B, KIAA0753, KIF11, KIF14, KIF1A, KIF2A, KIF3A, KIF4A, KIR2DS4, KISS1R, KIT, KLF12, KLF13, KLF2, KLF4, KLHL7, KLK10, KNL1, KRT14, KRT23, KRT8, KRTAP4-4, KYNU, LAMTOR5, LAX1, LDHB, LGALS3, LGI2, LGR4, LIN28B, LMO2, LONP2, LOXL2, LRIG1, LTB4R2, LTF, LYSMD2, MAFB, MAMLD1, MAN1A2, MANBA, MAPK8IP1, MAPKAPK2, MBOAT1, MCM10, MCM3, MCM4, MCM5, MCOLN3, MDM2, MEIS1, MEST, METAP2, MFSD2A, MGAT5B, MICAL2, MICU1, MLH1, MMP1, MMP19, MORC4, MPI, MRPS2, MS4A6A, MT1A, MT2A, MTAP, MTCL1, MYCBP2, MYL10, MYO1E, MYOF, N4BP2, NABP1, NALF2, NARS2, NAT9, NCALD, NCAM1, NCAPH, NCBP1, NCBP3, NCOA1, NDN, NDUFA6, NDUFB4, NEBL, NEIL3, NEU1, NFAT5, NIBAN1, NMB, NOP16, NOS2, NOTCH1, NOX4, NPR2, NR1H3, NR3C1, NR4A2, NRARP, NSG1, NSMF, NT5C, NT5C2, NTAQ1, NTS, NUP37, OASL, OAT, OCIAD2, OPCML, OR1D5, OR2G3, OR4F3, OR51E1, OR5AP2, OSTM1, OTUB1, OVOL2, P2RX7, P2RY14, PALM2AKAP2, PAPPA, PARP12, PARP4, PAX4, PCDHB14, PCDHGC3, PCLAF, PCNA, PCNP, PCOLCE, PCSK6, PDE6G, PDGFC, PDGFRB, PDHA1, PDIA6, PDK1, PDLIM5, PEBP1, PFKP, PGBDF, PGF, PGS1, PHKA1, PHKA2, PHTF1, PIGL, PIMREG, PIP5K1B, PITPNA, PKMYT1, PLAC8, PLAT, PLAU, PLEKHF2, PLEKHJ1, PLOD2, PLPP6, PLXNB1, PNKD, POLD4, POLE2, POLE3, POLR1G, POLR3K, POM121, POP5, POSTN, POU3F1, POU4F1, PPM1G, PPP1R3F, PPP3CA, PPP3CB, PPY, PRICKLE3, PRIM1, PRIM2, PRKCA, PRKCG, PRKCI, PRND, PRNP, PROM1, PRPF38B, PRPF6, PSAT1, PSEN1, PSG9, PSMB8, PSMC5, PSMC6, PSMD12, PSMD6, PSMF1, PSRC1, PSTPIP1, PTPN2, PTPN23, PTPRC, PTPRG, PYCR3, R3HDM4, RAB20, RAC1, RAD54L, RALA, RALGPS1, RANBP6, RANBP9, RASGRF2, RBM8A, RECQL4, REL, RELB, RET, RETNLB, REV3L, RFLNB, RGMA, RHBDD1, RIOX2, RMND5A, RNASEH2A, RNF138, RNF144A, RPF2, RPL10A, RPL12, RPL24, RPL36, RPL36A, RPL39, RPL4, RPL41, RPL5, RPL7, RPL7A, RPS29, RPS4X, RPS7, RRBP1, RRM2, RSF1, RSL1D1, RUSF1, RXRA, S100A6, SAFB2, SCAPER, SCFD2, SCG5, SCN5A, SCRN1, SDC4, SDHB, SEC63, SECISBP2L, SEH1L, SELE, SERP1, SERPINB6, SERPINH1, SETD5, SF3A3, SFT2D3, SHC1, SHISAL2B, SIGLEC5, SIK1, SIRPA, SIX1, SKAP2, SLC16A4, SLC1A1, SLC25A10, SLC2A6, SLC30A4, SLC31A1, SLC35D2, SLC38A3, SLC39A13, SLC45A4, SLC7A1, SLC9A5, SLITRK5, SMAD1, SMAD7, SMARCA1, SMARCA5, SMC4, SMG1, SMPDL3B, SNRPD3, SOD3, SORD, SOX4, SP110, SP3, SPAG9, SPATA2L, SPC25, SPDL1, SPINK5, SPTBN2, SRSF11, STAM2, STK39, STOML1, STXBP1, STXBP2, SUCLG1, SUPV3L1, SYDE2, SYNGR2, SYNM, SYVN1, TACC1, TAF11, TAF13, TAGLN2, TAPBP, TATDN3, TBC1D8, TBL1X, TCEAL4, TCL1A, TCTA, TEFM, TET2, TEX9, TFPI, TFPI2, TGFB2, TGFBI, TGIF1, THBS1, TIMM13, TK1, TLE2, TLK1, TM4SF1, TMEM106C, TMEM109, TMEM176B, TMEM201, TMEM242, TMEM45A, TMPRSS6, TMUB2, TNC, TNFAIP2, TNFAIP6, TNFAIP8, TNFRSF12A, TOB2, TP53INP2, TPBG, TPR, TRADD, TRAF5, TRAK1, TRAPPC12, TRIM2, TRIM32, TRIM36, TRIP10, TRIP6, TRPM1, TSC22D3, TSN, TSPAN8, TUBA4A, TUBGCP2, TUFT1, TWF1, TWIST2, TXNRD1, UACA, UBE2C, UBE2E1, UBE2E2, UGT2B10, UHRF1, UMPS, UNG, UQCRC2, UQCRFS1, USP25, USP34, UVSSA, VCAM1, VCX, VKORC1L1, VLDLR, VNN2, WBP1, WDR37, WIPI1, WNT2, WWTR1, XIAP, XPC, YEATS2, YKT6, YTHDF2, YWHAB, YWHAZ, ZBTB43, ZCCHC24, ZFR2, ZMYM3, ZMYND12, ZMYND8, ZNF143, ZNF148, ZNF266, ZNF286A, ZNF3, ZNF398, ZNF451, ZNF532, ZNF641, ZNF697, ZNF773, ZW10

Column: ADVS-8-2101458-s006.xlsx-S_Table_8_1_TCGA-Unnamed_146
Caption: Supporting Table 8.1  Click here for additional data file
Genes (780): ABAT, ABCG2, ABHD2, ACKR3, ACSL1, ACTN2, ACTR3, ACTR8, ACVR1B, ACYP2, ADAM19, ADAMDEC1, ADAMTS12, ADAP2, ADCY1, ADCY6, ADORA3, AFG3L2, AIG1, AKAP13, AKR1B1, ALAS1, ALDH3B1, ALG6, ALKAL2, ALOX5, ALYREF, AMD1, AMIGO2, ANG, ANGPTL2, ANKRD22, ANKRD33B, ANKRD49, ANLN, ANO1, ANP32B, ANXA3, ANXA5, AOX1, APIP, APOA4, APPL2, AQP3, AQP5, AR, ARCN1, AREG, ARHGEF2, ARRDC3, ASB1, ASH1L, ASL, ASPH, ASS1, ATIC, ATN1, ATP11A, ATP2C1, ATP6V1C1, AVPR1A, B4GALT1, BAG4, BAK1, BCAS3, BCL2A1, BCL2L1, BCL6, BCL7C, BDNF, BHLHE41, BICD1, BID, BIRC3, BIRC6, BMS1, BNIP3L, BPGM, BUB1B, C1orf210, C9orf152, CACNA2D2, CACNG8, CALML4, CAMK2N1, CAMK4, CAMKK2, CAPG, CAPRIN1, CASD1, CASP8, CAV1, CBX4, CCDC32, CCL20, CCL28, CCL8, CCNA2, CCNE2, CCR5, CCT5, CCT6A, CD1E, CD247, CD47, CDC20, CDC25C, CDC26, CDC27, CDC45, CDH15, CDH17, CDH2, CDK1, CDKN1A, CDKN2C, CDKN2D, CDS1, CEACAM3, CEP19, CEP20, CEP55, CEP76, CEP83, CERS5, CERS6, CHAF1B, CHCHD7, CHD6, CHFR, CHMP3, CHPT1, CHRNA3, CKAP2L, CKM, CKS2, CLGN, CLK2, CLPS, CLSTN1, CNIH3, CNOT8, COL1A2, COLEC12, COPS6, COX6B1, CP, CPD, CPNE3, CREBBP, CRIM1, CRLF1, CRTAP, CST7, CTBS, CTNNBIP1, CTSB, CTSS, CTSW, CUL2, CUL3, CXCL14, CXCL5, CXCL8, CXCR6, CYP1A2, CYP2C18, CYP2C9, CYP2F1, CYP4F22, CYTH1, CYTL1, DCAF7, DCSTAMP, DDAH1, DEFA4, DEFB107B, DES, DHCR7, DLC1, DLGAP1, DLGAP5, DLST, DMTN, DNAH12, DNAJB12, DNAJB4, DNTTIP2, DOK4, DONSON, DPM1, DPY19L3, DRAM2, DRAP1, DSE, DTYMK, DUOXA2, DUSP1, DUSP10, E2F3, EEA1, EFNA4, EFR3B, EFTUD2, EGR3, EIF3B, EIF3K, EIF4E2, ELAPOR1, ELF1, ELOVL2, ELP2, EMD, ENC1, ENO1, ENO2, ENO3, ENOX2, EOGT, EOLA1, EPB41L2, EPHA4, EPHB4, EPS15, ETF1, ETNK1, ETV6, EXOSC1, EXOSC3, EZR, F11R, FABP6, FADS2, FAIM2, FAM111A, FAM111B, FAM117B, FAM217A, FAM3A, FARSA, FAS, FBL, FBN1, FBXL2, FBXL3, FBXL7, FBXW11, FGFBP1, FGFR3, FHOD1, FKBP15, FLNC, FLT3LG, FMNL2, FNDC11, FOS, FOXC1, FOXO3, FPGT, FPR2, FPR3, FRMD8, FRMPD4, FTL, FTSJ1, FXYD3, FYN, FZD6, GABARAPL1, GABRA2, GALK2, GALNT14, GAS6, GATAD1, GATD3, GBF1, GCA, GDF15, GFI1B, GHR, GK, GLA, GLI3, GLRX, GMPS, GNAI1, GNAQ, GNAS, GNB1, GNG11, GNG2, GNL3, GNPDA1, GNRHR, GPATCH4, GPD1L, GPR37, GPR4, GRAMD1C, GREB1, GRHL2, GRINA, GRK6, GRTP1, GSG1L, GSS, GSTP1, GTF2B, GTSE1, H1-0, H2AC17, H2AC18, H2BC12L, H3C12, H6PD, HAS2, HDGFL3, HEBP2, HECTD2, HERC4, HERC5, HGD, HILPDA, HLA-B, HLA-C, HMGCR, HOXA5, HOXB1, HSP90AA1, HSPA4L, HSPE1, HTR2A, HTRA2, IER5, IFI16, IFI27, IFI30, IFIT5, IFITM10, IFNG, IHH, IL17A, IL32, IL6R, INPPL1, IPCEF1, IRGQ, ISG20, ITGAD, ITGAE, ITGAX, ITGB5, ITPA, ITPR1, IVD, JAK3, JAM2, KAT7, KATNB1, KCNC4, KCNH7, KCNK6, KHK, KIF2C, KIF3A, KIF5B, KIFC3, KIRREL3, KITLG, KLHL26, KLHL3, KLK10, KMO, KPNA6, KRT16, KRTAP9-2, KTI12, KYNU, LAMB1, LAMB2, LAMC1, LATS1, LBR, LGALS2, LIN52, LMX1A, LOXL2, LOXL3, LPAR2, LPAR6, LPCAT1, LRBA, LRIF1, LRP8, LRRC37A2, LRRC8B, LTA, LUZP4, LY6E, LYN, LYPD2, MAEL, MAFB, MAN1A1, MARCKS, MASP2, MASTL, MATR3, MBNL3, MCC, MCM3, MCM9, MCPH1, MCTS1, MDFIC, MEIS1, MELK, MEX3D, MFN2, MGST1, MINDY1, MIS18BP1, MLYCD, MMP1, MMP16, MMP23B, MNAT1, MNT, MOB1B, MPRIP, MRAS, MRPS15, MT1A, MT2A, MTERF1, MTHFD1, MTMR2, MUC1, MYBL1, MYBL2, MYL9, MYLK, MYO5A, MZB1, N4BP1, NABP1, NAGK, NAP1L3, NCALD, NCBP2, NDRG2, NDUFA3, NDUFA5, NDUFS3, NDUFV2, NEFM, NEGR1, NEK4, NEU1, NF1, NFATC3, NIT1, NLN, NMUR2, NOP53, NOS2, NOSTRIN, NRG1, NRIP1, NRTN, NSA2, NSMAF, NT5DC3, NT5E, NUDT15, NUP107, NUP133, NUP153, NUP214, NUP42, OAZ1, OCA2, OCIAD1, OGT, OLFM1, OR10A5, OR10H4, OR4E2, ORMDL2, OSGEPL1, P3H2, P4HA2, PAAF1, PABPN1, PAIP1, PALLD, PAN2, PAPSS2, PARM1, PBLD, PBX1, PCDHB10, PCDHGA8, PCGF6, PCM1, PCNA, PCOLCE2, PDXK, PEA15, PEX5, PFKFB3, PFKM, PFKP, PHF20L1, PHF6, PHGDH, PHKA2, PICALM, PIERCE1, PIK3AP1, PIK3R3, PLA2G12A, PLAAT1, PLCG1, PLEC, PLIN2, PLIN5, PLTP, PLXNB2, PMAIP1, PMP22, PNO1, PODXL, POLQ, POLR1D, PON2, PPA1, PPARGC1B, PPIA, PPIP5K1, PPP1CC, PPP2R1B, PPP3CA, PPP3CC, PRAMEF8, PRDM14, PRDM16, PRDX5, PRICKLE1, PRKCH, PRKD2, PRKD3, PRPS2, PRRC2A, PRSS3, PRUNE1, PSEN1, PSENEN, PSMB9, PSMC6, PSMD1, PSME2, PSME3, PTMA, PTPN21, PTPN22, PTPRN2, PTTG1, PUF60, QPRT, QRFP, RAB1A, RAB43, RAB4B, RAB9A, RABGGTB, RAD21, RAE1, RAF1, RAN, RAP2A, RARS1, RASA4, RASAL2, RASSF3, RBM14, RCC1, REN, RFC3, RGS2, RIN3, RLF, RNASEH2C, RNF14, RNF149, RNF187, RNF207, RORC, RPA2, RPA3, RPL10A, RPL18, RPL23, RPL5, RPL8, RPRD1A, RPS19, RPS6KA6, RSF1, S100A11, S100A3, S100A4, S1PR1, SAA1, SAP30BP, SATB1, SBK2, SBSPON, SCARA3, SCARB1, SCD, SCG2, SCP2D1, SCRN1, SEL1L, SELENOT, SEMA3C, SEMA4B, SEMA4D, SERINC3, SERPINA3, SGK1, SHMT1, SIAE, SIN3A, SIPA1L3, SLC16A1, SLC19A2, SLC1A2, SLC20A1, SLC25A20, SLC2A3, SLC2A4RG, SLC2A5, SLC30A9, SLC39A4, SLC6A8, SLC7A1, SLC9A8, SLN, SMC3, SMG5, SMG7, SMURF2, SNAP23, SNRPE, SNX10, SOD2, SORBS1, SOS1, SOX11, SOX4, SOX9, SP3, SPATA20, SPCS2, SPI1, SPON1, SPON2, SPRR2B, SPTSSB, SREBF1, SREK1, SRGN, SRP14, SRRM2, SRSF5, SS18L2, ST14, ST3GAL5, STAP1, STARD8, STC1, STK4, STRA8, SULT1A4, SYNM, SYT11, TALDO1, TASP1, TBC1D13, TBP, TCAF1, TCEANC2, TECPR1, TEP1, TESC, TFB2M, TFF3, TFR2, TGFA, TGIF1, THOP1, TIAM1, TIMM44, TIMP2, TJP3, TK1, TKT, TLR1, TMBIM1, TMED4, TMEM123, TMEM14C, TMEM151B, TMEM156, TMEM161A, TMEM98, TMPO, TMPRSS15, TMT1A, TNFAIP6, TNFRSF12A, TNFRSF17, TNNC1, TNRC6A, TOMM34, TOMM40, TP53BP2, TP53I11, TPI1, TPM2, TRAF3IP3, TRHDE, TRPV2, TSBP1, TSPAN9, TTI1, TYRO3, U2AF1, UBE2L6, UBE2N, UBR4, UBXN6, UCP1, UCP3, UFM1, UGT2B17, UMPS, UPK1B, UQCRC2, UQCRFS1, USP1, USP37, VASH2, VAV1, VEGFA, VHL, VPS26A, VPS41, WDR76, WIPF1, WIPI1, WNK1, XK, YIPF2, YJU2, ZBED3, ZBTB41, ZFP36L2, ZIC1, ZKSCAN4, ZNF185, ZNF32, ZNF467, ZNF616, ZNF738, ZNF746, ZNHIT1, ZWILCH

Column: ADVS-8-2101458-s006.xlsx-S_Table_8_1_TCGA-Unnamed_147
Caption: Supporting Table 8.1  Click here for additional data file
Genes (794): AASS, ABHD12, ABHD4, ABLIM3, ACAT1, ACP3, ADAMTS14, ADAMTS4, ADCK2, ADM, ADORA2A, ADRA2B, ADRB3, AGK, AGPAT2, AGXT, AHR, AK4, AKR1C2, ALDH2, ALG2, ALG8, ALS2, ANLN, ANTXR1, ANXA11, ANXA13, APBA2, APOBEC1, ARCN1, ARG1, ARHGAP20, ARL13B, ARL4A, ARL6, ASAH1, ASNS, ASPM, ATG9B, ATP11C, ATP1B1, ATP1B3, ATP5F1B, ATP6V0A1, ATP6V1C2, ATP7A, ATP8A1, ATRNL1, ATRX, AVPR1B, AXL, AZGP1, B3GNT3, B4GALT5, BANK1, BBIP1, BCL10, BDH1, BGN, BID, BIRC2, BLTP2, BLVRA, BMP4, BOP1, BRCA2, BRD9, BTC, BTG1, BUB1B, C1QBP, CA9, CABLES1, CACNA1C, CACNA1G, CACNA1H, CADM1, CALM1, CALM2, CALU, CAMK4, CAMSAP2, CAPN6, CAPN7, CARHSP1, CASP2, CASP3, CASP9, CBFB, CBX1, CCDC120, CCDC137, CCDC181, CCDC38, CCL2, CCL8, CCND2, CCNE1, CCNF, CD1A, CD2BP2, CD55, CD7, CD74, CD80, CDC25A, CDC40, CDC42, CDC42BPB, CDC42EP1, CDC42SE1, CDCA7, CDH1, CDH3, CDHR1, CDIN1, CDK1, CDK19, CDK5RAP2, CDYL, CEACAM1, CEBPD, CELSR1, CENPA, CENPM, CFLAR, CFTR, CHCHD3, CHCHD6, CHKA, CHMP3, CHRM5, CHRNA6, CIAO1, CKLF, CLDN14, CLDN7, CLDN8, CLDND2, CLIC1, CLIC3, CLK3, CLTA, CLVS1, CLVS2, CNN1, CNNM4, COA8, COBL, COG1, COL11A1, COL27A1, COL3A1, COPZ2, CORO1A, COX7A2, CPA5, CPE, CPSF2, CPZ, CREB5, CREBBP, CREM, CRTC1, CRYAB, CS, CSAD, CSF2RB, CSNK1G2, CSNK2A1, CSTF2T, CTNNBL1, CTSA, CTSB, CTSL, CUL2, CWH43, CXADR, CXXC5, CYB561A3, CYBA, CYCS, CYP1B1, CYP24A1, CYP2E1, CYSLTR2, DCBLD1, DCN, DCUN1D1, DCUN1D3, DDIT4, DDX1, DDX18, DDX43, DDX52, DEDD2, DEFB104B, DEGS1, DENND2D, DENND6B, DEPP1, DESI2, DGAT1, DHRS2, DHX30, DIS3, DLG1, DLGAP4, DNA2, DNAAF2, DNAJA4, DNAJC5G, DNAJC8, DOCK1, DORIP1, DOT1L, DSCAM, DSCC1, DST, DUSP2, DUSP3, DUSP4, E2F3, E2F5, ECT2, EDEM2, EEF1E1, EGR3, ELL2, ELOVL6, ELP6, ENO1, ENTPD2, EPB41L1, EPCAM, EREG, ERGIC3, ERH, ERI2, ESPL1, ESR1, EVA1C, EXPH5, F12, FAIM, FAM50B, FBLIM1, FBN1, FERMT2, FERMT3, FETUB, FGFR2, FH, FIS1, FLRT3, FLYWCH2, FNBP4, FNDC3B, FNDC8, FNTA, FOSL2, FOXM1, FOXO4, FRZB, FUBP1, G3BP2, GAB1, GAB2, GALNT6, GAS1, GAS6, GCSAM, GDF5, GEM, GGCT, GGT5, GGT6, GIMAP7, GINS1, GJA3, GLCE, GLI2, GLS, GLTP, GNAQ, GNB2, GNB4, GNG12, GNGT1, GORASP1, GOSR1, GPATCH4, GPC1, GPR162, GREB1, GRIP1, GRPEL1, GSDME, GTF2H1, GTPBP4, GTSE1, H1-10, H1-4, H2AC17, H2AZ1, HACL1, HECTD2, HERC3, HERPUD1, HMGN5, HMMR, HNF1B, HNRNPH1, HOXD11, HRH2, HS6ST2, HSP90AB1, HSPA8, HSPD1, HTR2B, ICAM1, ICAM4, IFI6, IFNL3, IFT74, IGFBP2, IGSF3, IGSF6, IL1A, IL6, IL6R, IL6ST, ING1, IQGAP1, IRF2BPL, IRF3, IRS1, IRX2, ISG20, ISM1, ITGA8, ITGB3, ITIH4, ITPR3, JAML, JUND, KAZALD1, KBTBD12, KCND1, KCTD10, KDF1, KDM6B, KIF2C, KIF5B, KLC1, KLF10, KLF11, KLF4, KLF6, KLRG1, KNSTRN, KPNA1, KRT32, KRT84, KRTAP3-1, LCN2, LDLR, LFNG, LIG4, LIMCH1, LIN52, LIN9, LITAF, LMO4, LOXL4, LPIN2, LRBA, LRCH2, LRIG1, LRRFIP2, LSM7, MACIR, MAN2A1, MANF, MAP3K7CL, MAPK1, MAPK13, MASP2, MAT2B, MATK, MATN2, MATN4, MAZ, MBP, MBTPS1, MCEE, MCL1, MCM2, MCM3, MDM4, METTL13, MFAP1, MFGE8, MGST2, MLLT11, MMP11, MMP17, MMP7, MR1, MRPL23, MRPL48, MRPL51, MRPS2, MRPS21, MS4A8, MSN, MT1E, MTCH1, MTHFD1, MTHFD2, MTM1, MTOR, MTX2, NAA30, NAA38, NAB1, NAP1L1, NATD1, NAV3, NBAS, NCF2, NCOA3, NDN, NDUFA2, NDUFA9, NDUFAF6, NDUFB5, NDUFB7, NEBL, NEDD9, NEFH, NEFM, NEO1, NFIA, NFIB, NFKB1, NIPAL1, NMT2, NMU, NOL3, NOSTRIN, NOXA1, NR2F2, NR2F6, NRCAM, NRG3, NRN1, NUAK1, NUCB2, NUDT13, NUDT4, NUDT6, NUPR1, NXPH2, OAS3, OFD1, OGA, OGG1, OLA1, OLIG1, OLIG2, OR2AG1, OR4D1, OR52B4, OR8D1, OTOF, P3H4, PACC1, PAFAH1B3, PAK1, PANK3, PAQR5, PARM1, PARP3, PCDHB14, PCK2, PCOLCE, PCOLCE2, PCSK7, PCYOX1, PDCD5, PDGFB, PDGFC, PDIA5, PDZD8, PER1, PEX13, PFDN6, PFKFB2, PFKFB4, PGAM1, PHF13, PHKB, PIAS2, PIGT, PIGW, PIK3CG, PITPNA, PKP4, PLAC8, PLAU, PLAUR, PLCB3, PLD3, PLEKHA4, PLEKHO2, PLIN2, PLOD1, PLOD2, PLOD3, PLXNA1, PLXNA3, PLXNB3, PMP22, PNMA2, PNPLA2, POLM, POLQ, POLR1C, POMZP3, PPFIA3, PPID, PPP1R10, PPP2R5C, PPRC1, PRDM13, PRDM14, PRELID3B, PRKCD, PRKCQ, PRKCZ, PRKDC, PRMT2, PRPF40A, PSAP, PSAT1, PSMA3, PSMB10, PSMB2, PSMD1, PSMD2, PSME3, PTDSS1, PTGFRN, PTHLH, PTN, PTPDC1, PTPN11, PTPN13, PTPN14, PTPRM, PTPRN2, PTTG1, PWP1, PYCR1, QPCT, RAB11FIP1, RAB22A, RAB24, RAB25, RAB27B, RAC2, RAD21, RANBP1, RANBP2, RASSF6, RBAK, RBM43, RBMXL1, RBPJ, RBX1, RCC1, REC8, REEP1, RELB, RERE, RESF1, RET, RETREG2, RFTN1, RHOBTB3, RIF1, RMDN3, RNASE3, RNF112, RNF123, RNF41, ROCK2, ROR2, RORA, RPGR, RPL10A, RPL6, RPL7A, RPLP2, RPN1, RPP14, RPS17, RPS21, RPS29, RRM1, RRS1, RTP4, RUNDC3B, S100A6, S100A8, SAMD9L, SARNP, SART3, SAT1, SCIN, SCP2, SCRN1, SCYL1, SERBP1, SERPINA1, SERPINB6, SERPINE1, SERPINF1, SERPING1, SETDB1, SFPQ, SH2B3, SH3TC1, SHCBP1, SHMT2, SIGLEC7, SIX2, SKA3, SKIC8, SLBP, SLC13A3, SLC16A10, SLC17A5, SLC1A3, SLC22A13, SLC24A4, SLC25A1, SLC25A37, SLC29A1, SLC2A9, SLC3A2, SLC6A3, SLC9D1, SLF1, SLPI, SMAD5, SMAD7, SMC5, SNRNP40, SNRPA, SNRPC, SNRPD3, SNX18, SOHLH2, SOX2, SOX9, SP3, SPARC, SPARCL1, SPOCK1, SPRR2A, SPRR2G, SPTA1, SPTBN2, SRSF10, ST6GAL1, STATH, STK17B, STK35, STX12, SULF2, SUMO1, SYCN, SYDE1, SYNRG, SYPL1, SYTL3, TACR1, TADA2B, TAF11, TAF5, TAOK2, TARP, TATDN2, TBC1D30, TBPL1, TBX3, TCEA1, TCEA3, TCEAL8, TCEAL9, TESK1, TEX15, TFB1M, THEMIS2, TIPIN, TK1, TKFC, TLN2, TLR2, TM9SF1, TMCC3, TMED10, TMEM107, TMEM119, TMEM126A, TMEM268, TMEM63A, TMPO, TMPRSS2, TMX1, TNFAIP1, TNFRSF10B, TNFRSF21, TNNI2, TNPO1, TNPO2, TNRC6B, TOP2A, TOX, TP53I3, TPR, TRAF3, TRAF3IP2, TRAK2, TRIB2, TRIM36, TRIM7, TRIP6, TRPM8, TSPAN11, TSPAN6, TSSK6, TTC6, TTC7B, TUFT1, TWF2, TXNDC15, TXNL1, TYW2, UBA6, UBE2C, UBE2D1, UBE2E1, UBL5, UBP1, UBXN4, UGP2, UGT3A2, UNC93B1, UQCC1, UQCRC1, UQCRH, USP33, VANGL1, VASP, VAV3, VPS37B, WASHC5, WDR46, WDR6, WDR7, WDR77, WNT5A, WRAP73, WSB1, WWOX, WWP1, WWP2, XCR1, YAP1, ZAP70, ZBTB1, ZFP36L2, ZHX3, ZIC2, ZMYM2, ZNF117, ZNF184, ZNF22, ZNF600, ZWILCH, ZYX

Column: ADVS-8-2101458-s006.xlsx-S_Table_8_1_TCGA-Unnamed_148
Caption: Supporting Table 8.1  Click here for additional data file
Genes (792): A2M, ABCB9, ABI3, ACAP1, ACLY, ACSS1, ACTN2, ADAMTS1, ADM, ADNP2, ADRA1D, ADSS1, AGO2, AGR2, AHCY, AK2, AKAP1, AKR1B15, AKT1S1, ALCAM, ALDH1A3, ALDH1B1, ALG10, AMDHD1, AMOTL2, AMPH, ANK3, ANLN, AOC3, APLNR, ARFGAP1, ARFGEF2, ARHGAP6, ARID5B, ARL6IP5, ARMCX2, ARMCX3, ARMCX6, ARPP19, ASPH, ASPM, ATF7IP, ATG10, ATP5IF1, ATP6AP2, ATXN7L3B, AUNIP, B3GALT1, B3GNT4, BCAM, BCDIN3D, BCL2, BCL2L1, BCR, BDKRB1, BHLHE23, BID, BOLA3, BRIP1, BTG2, BUB1, C18orf32, C1QA, C1QTNF12, C1R, C2CD5, C3orf62, C6orf136, C8orf33, C9orf40, CA9, CACNA1G, CAMTA1, CAP2, CASP12, CASP2, CBLN1, CCDC186, CCDC25, CCDC6, CCL28, CCL3, CCN5, CCNB1, CCNE1, CCNG1, CCSER2, CCT4, CCT5, CD180, CD19, CD276, CD44, CD48, CD82, CD9, CD99, CDC23, CDCA2, CDCA3, CDK13, CDK14, CDK2AP1, CDK6, CDK9, CDS1, CEBPD, CELA3B, CELF2, CENPH, CEP128, CEP192, CFH, CHEK2, CHRFAM7A, CHRNA5, CITED2, CKB, CKS2, CLCA1, CLCC1, CLEC11A, CLEC3B, CNN1, COL3A1, COL5A1, COPS5, COPS7A, CORO2A, COX17, CPLX2, CPQ, CPT1A, CRAT, CREB3L2, CRHBP, CRIP2, CRTC2, CSGALNACT2, CSNK1G1, CTSE, CUL7, CUTC, CX3CL1, CX3CR1, CXCL14, CXCL2, CXCL5, CYB5B, CYBA, CYC1, CYFIP2, CYP2C18, CYP4V2, CYTH1, DAAM2, DAP3, DAPP1, DBN1, DCAF4L2, DCAF7, DCLK3, DCP2, DDC, DDN, DDX11, DDX23, DDX25, DEF8, DEFB1, DEFB106B, DEGS1, DENND2D, DEPDC1B, DERA, DGAT1, DIDO1, DLGAP2, DLGAP5, DNAJB5, DNAJC15, DNPH1, DOCK4, DOK4, DOP1A, DPYSL3, DRAM1, DST, DTNA, DUS3L, DUSP1, DUSP22, DUSP6, EBF1, EDAR, EDF1, EEF1B2, EFNA1, EFTUD2, EGFR, EHD2, EHD4, ELFN1, ELL2, ELOC, ELOVL2, EMC6, EMP1, ENC1, ENO1, ENO2, ENTPD2, EPB41, EPHB3, ERG, ERRFI1, ESD, EXOSC2, EXOSC8, FABP5, FANCA, FBLN1, FBXO32, FCER1G, FGFR1, FGFR2, FHL2, FKBP14, FKBP4, FKBP5, FMO3, FNDC3B, FOXC1, FOXD1, FOXO1, FRYL, FST, FTH1, FUT2, FXYD6, G3BP1, GALE, GALNT1, GALNTL6, GALR1, GBP7, GDE1, GDF10, GEMIN5, GGT5, GIPC1, GIPC2, GLCE, GMPR, GNAO1, GNB3, GNGT2, GOLIM4, GPN1, GPR171, GPR3, GPR34, GPR78, GRHPR, GRIK1, GSE1, GSTM2, GSTZ1, GTF2I, GTF3A, H2AC8, H2AZ1, H3-3B, H4C14, H4C2, H4C3, HADHB, HAND2, HAO1, HAUS6, HAX1, HCK, HDAC2, HDAC5, HDLBP, HERPUD1, HHEX, HLA-E, HLTF, HMGN2, HMGN4, HMMR, HNF1A, HS3ST1, HS3ST4, HSD17B10, HSPA5, HSPB1, HSPH1, HTATIP2, HTR2C, IAPP, ICAM3, ICMT, IDH2, IER3, IFI30, IFITM1, IFITM3, IFNL1, IFT122, IFT25, IGF2, IGFBP4, IGFBP7, IL1B, IL6R, IMMT, IMPA2, INA, INHBC, INPP1, INSR, INTS7, IRAK2, IRF9, IRS2, ISG20, ITGA5, ITGAM, ITGAV, ITGB6, ITK, ITM2C, ITPA, ITPR1, IVNS1ABP, JADE2, JAG1, JAK2, JUN, JUNB, KAT6B, KAT7, KBTBD6, KCNA5, KCND2, KCNG1, KCNK3, KCTD12, KDELR3, KDM5A, KIAA0319, KIF5B, KLF4, KLF6, KLHL29, KLK6, KMT2A, KPNB1, KRAS, KRT23, L2HGDH, LAMA5, LAMB2, LAMTOR2, LATS2, LCN2, LDHD, LDLRAP1, LEFTY2, LGALS3BP, LGMN, LHFPL2, LHX5, LMTK2, LPA, LPCAT1, LPCAT4, LPXN, LRRK2, LSR, LTO1, LUC7L3, LY6H, LYST, MACC1, MACIR, MAD2L1, MAFB, MAK16, MAML2, MAN2A1, MAPK1, MAPK3, MARK3, MARVELD2, MASTL, MATR3, MBP, MCM7, MED4, MELK, MEST, MGAT5B, MICAL3, MLF2, MLLT10, MOAP1, MPHOSPH8, MPP2, MPP3, MPZL1, MRPL40, MRPL42, MRPL49, MRPS16, MRTFB, MS4A1, MSH2, MSL3, MTMR4, MTOR, MTURN, MUC3B, MYCBP, MYH10, MYH9, MYL10, MYL9, MYO3B, MZT1, NAP1L1, NCOA3, NCOA4, NDUFA7, NDUFA9, NDUFS4, NDUFS8, NEDD4L, NELFB, NEURL1B, NFATC4, NFKB2, NHSL3, NINJ2, NIPBL, NIPSNAP3A, NKD1, NLGN4X, NNT, NOP16, NOS1, NOX4, NPBWR1, NPY, NR1D2, NR2F2, NRBF2, NRIP1, NRIP3, NUDT14, NUDT6, NUP37, NUP58, NXT2, OAS2, ODAD3, OLFML2B, OPRK1, OR2W1, OR4C46, OR52I2, OR7E24, ORAI1, ORC5, OSR2, OVGP1, P3H1, P4HA2, PAIP1, PALLD, PAN2, PANK4, PAQR5, PAX2, PAX5, PCOLCE, PCSK5, PDGFA, PDGFC, PDGFD, PDIA4, PDK2, PDXDC1, PGM1, PHKG1, PHTF2, PIK3C3, PIK3CG, PIKFYVE, PIN1, PITPNM3, PITX1, PIWIL2, PKNOX1, PLAT, PLCB2, PLIN3, PLPP2, PLXDC2, PLXNA2, PLXNC1, PMEL, PMP22, PMPCA, PNKD, PNMA2, POLE, POLE3, POLR2D, POLR3D, POSTN, PPIF, PPP1R12A, PPP1R12B, PPP1R15A, PPP1R7, PPP4R2, PRDX4, PREX1, PRKAR1B, PRKCA, PRKCH, PRKCZ, PRLHR, PRNP, PROCR, PRRC2A, PRSS3, PSD3, PSMA1, PSMC1, PSMD2, PSMD3, PSME3, PSMF1, PTGDR, PTGFRN, PTPN12, PUF60, PXN, RAB15, RAB5C, RAB6A, RAD51, RAD51AP1, RANBP2, RANGAP1, RAPGEFL1, RARRES1, RASAL1, RBM5, RBM6, RBMS3, REEP1, REG3A, RELB, RETSAT, REXO2, REXO4, RFX1, RGL1, RGN, RGS2, RICTOR, RNF128, RNFT1, RORA, RPF1, RPL7, RPL9, RPP25, RPS25, RPSA, RPTN, RRAD, RRP8, RTP2, S100A3, S100A6, SAMD4A, SBNO1, SCARB2, SCG3, SCIN, SDHC, SEC22C, SEC23A, SELENOP, SEMA3B, SERP1, SERPINB2, SERPINB5, SERPINI1, SETD2, SFI1, SFTPD, SGK1, SH2D1A, SH3BGR, SH3BGRL, SH3BGRL2, SH3BGRL3, SH3GL2, SH3GL3, SHC1, SHISA5, SHQ1, SIN3A, SIRAL2, SIX1, SLAMF6, SLC15A4, SLC16A10, SLC16A4, SLC16A9, SLC18A2, SLC19A2, SLC25A10, SLC27A3, SLC27A4, SLC27A5, SLC29A1, SLC2A1, SLC41A2, SLC44A2, SLC4A3, SLC4A4, SLC52A2, SLC5A7, SLC6A16, SLC7A1, SLC7A5, SLITRK1, SLITRK6, SLPI, SMAD2, SMG5, SMYD4, SNAI2, SNRK, SNRPD1, SNRPG, SNX19, SNX5, SOX3, SOX5, SP3, SPIN3, SPP2, SPRED2, SPSB1, SPSB3, SPTBN1, SQSTM1, SRD5A1, SRSF10, SRXN1, ST3GAL1, ST6GAL1, STK24, STX1A, SUGP2, SULT1A1, SUSD3, SVIL, SYCP2, TAGLN, TAGLN2, TANC1, TAOK1, TARDBP, TBC1D16, TBC1D30, TBL1XR1, TCERG1, TCF19, TCF4, TCF7L2, TCHH, TES, TF, TFAM, TFAP2C, TFF3, TFPI, TFRC, TGFB2, TGFBR2, TGOLN2, THAP11, THBS2, THRAP3, TIA1, TIPE1, TK1, TLK2, TMED9, TMEM107, TMEM109, TMEM131L, TMEM135, TMEM185B, TNFRSF10B, TNFRSF11B, TNFRSF9, TNFSF15, TOM1L1, TOMM70, TONSL, TP53I3, TP53INP1, TPBG, TPD52, TRABD2A, TRIM2, TRIM27, TRIM44, TRIO, TRIP13, TRPC7, TRPM3, TRPV2, TSC22D3, TSHR, TSLP, TSPYL2, TST, TTLL3, TTYH1, TUBA3D, TUBB3, TUBB4B, TUBG1, TUT7, TWIST2, TXNIP, TYMP, UBALD1, UBC, UBE2C, UBE2G1, UBL5, UGT2B7, UMODL1, UNG, UPF1, URAD, VAC14, VAMP7, VAV3, VCAM1, VSNL1, WAC, WASF2, WBP1L, WDR12, WNK4, WNT5A, WT1, WTAP, XRCC5, YBX2, YTHDC1, ZBTB1, ZBTB48, ZC3H11A, ZC3HAV1L, ZFP36L1, ZG16B, ZIC1, ZMYND8, ZNF189, ZNF281, ZNF3, ZNF44, ZNF589, ZNF710, ZNF76, ZNF91, ZZEF1

Column: ADVS-8-2101458-s006.xlsx-S_Table_8_1_TCGA-Unnamed_149
Caption: Supporting Table 8.1  Click here for additional data file
Genes (778): ABCC1, ACBD4, ACHE, ACOT7, ACP6, ADAM28, ADGRA3, ADGRB2, ADGRL1, ADH1A, ADO, AEBP2, AFP, AGTRAP, AHNAK2, AIMP2, AKAP13, AKAP8, ALAD, ALAS1, ALDH2, ALK, ALOX15, AMD1, AMPD2, ANLN, APOA4, APOLD1, APP, APPL2, ARG1, ARL4C, ARMCX2, ARRB1, ARRDC4, ART3, ART4, ASAP3, ASB8, ASF1A, ASMTL, ASPA, ATP1A1, ATP1A3, ATP5F1C, ATP5F1E, ATP6V0D1, ATP6V0E2, ATP6V1B2, ATP6V1D, AZIN1, B3GALNT1, B3GNT2, BAD, BAG1, BAG2, BCAT2, BCKDHA, BCL2, BCL2L1, BMP7, BRCA1, BSN, BTN3A1, C11orf96, C1GALT1C1, C1QBP, C1R, C2CD5, C3, C3AR1, C8B, CA13, CACNA1I, CALU, CAMP, CANT1, CAP1, CAPN1, CAPN7, CAPRIN1, CASC3, CASP10, CASQ1, CAV1, CAV2, CCAR2, CCDC3, CCDC89, CCHCR1, CCL3L1, CCNA1, CCNE2, CCNF, CCNG1, CCR5, CD200, CD44, CD55, CD74, CD79A, CD86, CDC23, CDC26, CDC42EP5, CDC6, CDC73, CDH1, CDH11, CDH2, CDK1, CDK20, CDK7, CDKN1A, CDR2, CEP112, CHML, CISH, CLASRP, CLCN2, CLCN3, CLDN8, CLDN9, CLEC2B, CLK1, CMYA5, CNN3, CNOT3, CNOT4, CNP, COASY, COL12A1, COL18A1, COL4A2, COPS5, COPS9, COX11, CPM, CPNE8, CPSF7, CPVL, CREB3L2, CRIP2, CRIPT, CRP, CSPG4, CST5, CTBP2, CTH, CTSH, CTSZ, CXCL10, CXCL2, CXCL5, CXCL8, CXXC4, CYB5A, CYBA, CYBB, CYFIP2, CYP2C9, CYP4A22, CYP4F2, DARS1, DCTN1, DDO, DDOST, DEFB105B, DICER1, DIO3, DIPK1B, DKC1, DKK3, DLGAP5, DMPK, DMTF1, DNAJB14, DNAJB9, DPP3, DPYSL4, DUSP6, DUSP9, DUT, E2F2, ECI1, EEF1A2, EGF, EGFL6, EGLN3, EGR1, EIF1AX, EIF2B4, EIF2S1, EIF2S3, EIF3K, EIF3M, EIF4E, EIF4EBP1, ELMOD2, ELOB, ELOVL5, EMP2, EMP3, ENAH, ENG, EPHX1, EREG, ERGIC1, ESF1, ETFDH, EVI2A, EXD1, EZH2, EZR, F11, F11R, F3, FABP3, FADD, FAM216A, FAM221A, FAM50B, FANCA, FANCD2, FANCG, FARSA, FASN, FAT4, FAU, FBXL6, FBXO32, FBXO41, FDPS, FGF13, FGF14, FHOD1, FHOD3, FKBP1B, FKBP9, FLACC1, FLNB, FN1, FOSB, FOSL2, FOXC1, FOXN3, FOXN4, FST, FSTL1, FTO, FUT3, FYB1, FYTTD1, FZD10, GABBR1, GADD45B, GANAB, GAPDH, GAS2L3, GAS6, GBP4, GCH1, GDA, GFM1, GFOD1, GID8, GINS2, GJB4, GJC1, GJD3, GLA, GMNN, GNAI1, GNAI3, GNAT1, GNG3, GNG8, GORAB, GORASP1, GP1BA, GPAT4, GPI, GPN1, GPR161, GPRC5B, GPSM2, GRIK5, GRSF1, GSTA3, GTF3C2, H1-4, H2AC13, H2AC4, H2BC13, HACD2, HAUS2, HBP1, HDAC6, HECTD1, HEXB, HGSNAT, HHAT, HIGD1A, HIVEP2, HLA-B, HLA-DMB, HLA-DRB4, HM13, HMMR, HNRNPR, HOXA1, HOXB5, HOXB6, HPGDS, HPSE, HS3ST1, HSD3B1, HSP90AA1, HSPB1, HTR4, ICAM1, IER3, IGF1, IGF2BP3, IGFBP4, IGFBP5, IL10RB, IL24, IL33, INPP4B, INPP5J, IPO7, IRGM, IRS2, IRS4, ISY1, ITGA4, ITGB5, IVL, JAK3, JUNB, KANK2, KANSL1L, KBTBD11, KCNC2, KCND3, KCNH2, KCNJ4, KCTD15, KDM5D, KEL, KIF21A, KIF2C, KIZ, KLF5, KLF9, KLRD1, KPNA2, KRTAP19-5, LAMC1, LAMC2, LAPTM5, LAYN, LDHB, LGR6, LMF1, LMNB1, LNX2, LOXL4, LPAR1, LPCAT1, LPCAT3, LPCAT4, LRATD2, LRCH1, LRP10, LRP11, LRP2BP, LRR1, LRWD1, LSM4, LSR, LTO1, LYL1, LYZL4, LZTS2, MAGEA1, MAGEA11, MAN1A1, MANSC1, MAP2K6, MAP3K19, MAP7D2, MAPK1, MAPK7, MARCKS, MASP1, MCCC2, MCL1, MCM10, MCM3, MCM5, MCM6, MCM8, MDK, ME1, MERTK, METTL6, MFSD2A, MINK1, MINPP1, MLPH, MMD, MME, MN1, MOBP, MORC3, MPG, MRAS, MRGPRF, MRPL12, MRPL50, MRPS18B, MS4A3, MS4A4A, MSH4, MSH6, MST1R, MT1HL1, MTMR3, MUC1, MXI1, MYLK2, MYO10, MYOF, MYOM1, MYRIP, NAALAD2, NACC2, NALCN, NAMPT, NAP1L2, NAV1, NCK1, NDUFA6, NDUFA8, NDUFB3, NECAB1, NEDD9, NEK1, NFE2L3, NFKBIZ, NFYA, NIFK, NIP7, NKX2-5, NLE1, NMUR2, NOB1, NOL4L, NOS3, NPBWR2, NR0B2, NR2F2, NRARP, NRAS, NRIP1, NT5E, NTHL1, NUDT7, NUP155, NUP98, NVL, OAS1, OAT, ODF2, OGT, OR2T1, OR4C6, OR51E1, OSBPL11, OSMR, OVOL2, P2RY1, P2RY8, P3H3, PABPC4, PAICS, PAK1IP1, PARD3, PARM1, PARP1, PARP12, PARP6, PCDH20, PCDH7, PCDHGA9, PCM1, PCYT2, PDCD5, PDE4B, PDGFRL, PDHX, PDP1, PDSS1, PDXK, PEF1, PEPD, PEX12, PFN2, PGAP4, PGD, PGGHG, PHACTR2, PHB1, PHB2, PHKG2, PHOX2B, PIAS1, PIH1D1, PIK3R1, PIK3R6, PIM1, PIMREG, PIP5K1A, PKP1, PLP2, PLPP2, PLXNB1, PLXND1, PMEPA1, POLD4, POLE, POLE4, POLR2K, POU3F1, PPAT, PPIB, PPL, PPM1D, PPP1CC, PPP1R16B, PPT1, PRC1, PREP, PRKCD, PRKD1, PRKD3, PRMT7, PRPH2, PRUNE2, PSMB5, PSMC2, PSMD3, PSMD4, PSME3, PSPH, PTAFR, PTBP3, PTEN, PTER, PTGDR2, PTGDS, PTHLH, PTPN1, PTPN18, PTPN7, PTPRF, PTPRK, PXDN, QPCT, RAB11FIP1, RAB11FIP2, RAB33A, RAB9A, RABEP1, RABGAP1, RABGGTB, RAC2, RAE1, RANGAP1, RAP2A, RB1, RBBP6, RBMS1, RBPJ, RCCD1, RESF1, REXO1, RFC1, RHOC, RICTOR, RIGI, RINT1, RNF17, RNF20, RPA3, RPL13A, RPL18, RPL21, RPL37A, RPL3L, RPL7A, RPS21, RPS6KA1, RREB1, RRP9, RSPO2, RUBCN, RXFP1, S100A7, S100P, SAPCD1, SARNP, SCML2, SCRG1, SDF2L1, SEC24D, SELENOP, SEMA3C, SERINC3, SERPINB8, SFI1, SHQ1, SHROOM3, SIK1, SIRPA, SIT1, SKIL, SKP1, SKP2, SLBP, SLC12A3, SLC16A11, SLC16A2, SLC17A1, SLC1A1, SLC1A4, SLC25A37, SLC29A2, SLC2A3, SLC39A4, SLC40A1, SLC44A2, SLC6A4, SLC9A8, SLFN13, SMAD3, SMARCD2, SMC4, SMPDL3A, SNRPA, SNRPD1, SNX12, SNX17, SNX21, SOCS4, SOD2, SOD3, SORCS2, SOX17, SOX8, SPAG5, SPARC, SPATA13, SPC24, SPINT1, SPNS3, SPRR1A, SS18, SSBP2, ST3GAL2, ST3GAL5, ST7L, STAM, STAT1, STIL, STK17A, SUCLG1, SUGP1, SUMF1, SYBU, SYTL2, TACSTD2, TAF7, TANC1, TANK, TARBP2, TARP, TAX1BP3, TBCA, TBCEL, TEX264, TFAP2B, TFDP2, THBS1, TIAM2, TIMM17B, TIMP1, TIMP3, TINAG, TJP1, TK1, TLE5, TMC8, TMEM131, TMEM150C, TMEM214, TMEM248, TMEM255A, TMEM51, TMPRSS15, TNC, TNFAIP3, TNFRSF11B, TNFRSF1A, TNP2, TNS1, TP53, TPD52L2, TPP1, TRAF1, TREX1, TRIB2, TRIM21, TRIM25, TRIM27, TRIM29, TRIM6, TRMT10A, TRNAU1AP, TRPS1, TSEN54, TSPAN8, TTC9, TTYH1, TUBA4A, TUBB6, TUBD1, TYK2, UBE2L3, UBE2M, UBE2V1, UBTD2, UGT2B15, UNC119, UPB1, UPF2, USP9X, UTF1, UVRAG, VAMP1, VAT1, VCL, VPS13C, VPS54, VSIG4, VSIR, VSX2, WNT2B, XPC, XPNPEP1, YBX3, YKT6, ZC3H15, ZDHHC19, ZFAND2A, ZFP36, ZHX2, ZIC2, ZNF222, ZNF362, ZNF571, ZNF629, ZNF652, ZNF683, ZNHIT3, ZWILCH
